Paper: PMC4160062
Gene lists read by software from the paper's tables and supplementary files (Rummagene). Names were converted to human gene symbols, whatever the organism studied; row order is not kept.

Column: v1.xml-Table_1-Gene_symbol; v1.xml-Table_2-Unnamed_0
Genes (76): ADAMTS4 ADAMTS5 ADAMTSL3 ADORA2A ANGPTL7 APOE AQP4 BCO2 BMP2 BMP4 CABP5 CAMP CCN1 CDC42 CHAT CHRNA7 CILP COL12A1 COL6A6 CYP26B1 DCN DRD2 EGF EGR1 EPHA1 FAM180A FGFR1 FMOD GFRA1 GRM5 HIF1A IGF2 IGF2R IL1B INSR LTBP1 LTF MEST MMP14 MXRA5 NOS1 NRG1 NTS NYX OGN OPN1LW P2RY1 PENK PER2 PI15 PRELP PTX3 RASGRF1 RLBP1 RPE65 RXRB S100A12 SCUBE3 SERPINH1 SOSTDC1 SST TAC1 TGFB2 TGFB3 TGFBI THBS1 THBS2 TIMP2 TIMP3 TNC TNMD VDR VIP VIPR1 VIPR2 ZNF185

Column: v1.xml-Table_3-Functional_category
Genes (21): BMP2 BMP4 CYP26B1 FAM180A HIF1A IGF2 MEST NRG1 OGN P2RY1 PENK PI15 PTX3 RLBP1 RPE65 SCUBE3 SOSTDC1 TGFBI THBS1 TIMP3 ZNF185

Column: v1.xml-Table_3-ML
Genes (30): ADAMTSL3 BCO2 BMP2 BMP4 CCN1 CILP COL12A1 COL6A6 CYP26B1 EGF EPHA1 FAM180A HIF1A IGF2 MEST MMP14 NRG1 OGN P2RY1 PENK PI15 PTX3 RLBP1 RPE65 SCUBE3 SOSTDC1 TGFBI THBS1 VIPR2 ZNF185

Column: v1.xml-Table_3-FD
Genes (17): ADAMTSL3 BCO2 BMP4 CCN1 CILP COL6A6 CYP26B1 EGF EGR1 EPHA1 MEST NOS1 NRG1 PI15 PTX3 SCUBE3 SST

Column: v1.xml-Table_3-DK
Genes (13): APOE BMP2 BMP4 CYP26B1 EGF MEST OGN PENK PER2 PTX3 RPE65 SCUBE3 ZNF185

Column: v1.xml-Table_3-Unnamed_4
Genes (13): BMP4 CYP26B1 EGF EPHA1 FMOD NOS1 NRG1 PER2 PI15 PTX3 RLBP1 SST ZNF185
